Paper: PMC12718288
Source: Rummagene, which extracts columns of genes from supplementary tables. Genes are given as human symbols even where the study used another organism, and not in the table's order.

Column: 40643_2025_Article_961.nxml-Table_1-Gene
Genes (17): AKT1 AKT2 AKT3 CS DLAT DLD DLST GCK HK1 HK2 IDH2 LDHA LDHC MYC OGDH PKM TP53

Column: 40643_2025_961_MOESM1_ESM.docx-1-Gene
Genes (16): AKT1 AKT2 AKT3 CS DLAT DLD DLST GCK HK1 HK2 IDH2 LDHA LDHC OGDH PKM TP53
